Paper: PMC3098231
Source: Rummagene, which extracts columns of genes from supplementary tables. Genes are given as human symbols even where the study used another organism, and not in the table's order.

Column: pone.0019395.s011.docx-0-Position
Caption: sequences and determined the frequency of each of base in the 15 variable positions (**Table S5**)  Statistics for the sequence space encompassing the Thb1 motif. (DOCX)  Click here for additional data file
Genes (9): PPT2 CD4 PRB3 GPANK1 WHR1 CLIC1 ANKRD11 CD6 SLC25A5
